Source: Rummagene, which extracts columns of genes from supplementary tables. Genes are given as human symbols even where the study used another organism, and not in the table's order.

Genes (7): HNF4G, LCORL, PLEC, PLEKHA5, PTGER4, PYGB, TONSL
Column: fvets-09-932034.nxml--Unnamed_2
Caption: ZNF496, AGO2, GALNT18, and NEGR1 as critical for obesity traits or adipose metabolism (see **Table 7**)  Important candidate genes related to the fat metabolism or mammary gland developmentGPAT3ARNTL2EHHADHCEBPBDNAJB9ZNF496AGO2GALNT18NEGR1SLC37A1FNDC3B

Genes (25): ADGRL2, AQP9, ATP6V1G3, CDSN, CEBPB, DNAJB9, EOMES, FRK, GALNT18, HSPH1, IL5RA, KLHDC8A, LCORL, MMEL1, MPDZ, MTUS2, NEGR1, POFUT2, PTGER4, PYGB, RBFOX3, SLC7A11, SNX4, SUB1, TMEM63A
Column: fvets-09-932034.nxml--Unnamed_5

Genes (11): AGO2, BMAL2, CEBPB, DNAJB9, EHHADH, FNDC3B, GALNT18, GPAT3, NEGR1, SLC37A1, ZNF496
Column: fvets-09-932034.nxml--Unnamed_0

Paper: PMC9578681
